Paper: PMC4806872
Source: Rummagene, which extracts columns of genes from supplementary tables. Genes are given as human symbols even where the study used another organism, and not in the table's order.

Column: pone.0151521.s004.docx-0-Gene
Caption: with IL23A and IFNGR2 appearing to have the greatest decrease in methylation in BA (**S4 Table**)  Hypomethylated inflammatory genes in the methylation microarray.(DOCX)  Click here for additional data file
Genes (75): C2 C3 C5 C5AR1 C6 C7 C9 CCR1 CCR10 CCR2 CCR3 CCR4 CCR5 CCR6 CCR7 CCR9 CCRL2 CD46 CXCL8 IFNGR1 IFNGR2 IFNL1 IFNLR1 IL10 IL10RA IL10RB IL11 IL11RA IL12A IL12B IL12RB1 IL13 IL13RA1 IL13RA2 IL15 IL15RA IL16 IL18 IL2 IL20 IL21 IL21R IL22 IL23A IL23R IL24 IL25 IL26 IL27 IL27RA IL2RB IL3 IL31 IL31RA IL32 IL33 IL34 IL4 IL4R IL5 IL5RA IL6 IL6R IL7 IL7R IL9 IRF2 NFKB1 NFKB2 TGFB1 TNF TNFRSF21 TNFRSF6B TNFRSF8 TNFRSF9

Column: pone.0151521.s003.docx-0-Gene
Caption: genes having higher magnitude changes in methylation, or decreased methylation in multiple neighboring probesets (**S3 Table**)  Methylation of genes identified in microarray studies of BA patients and in studies of in vitro biliary development.(DOCX)  Click here for additional data file
Genes (35): ACVR2A CCL5 CCNA2 CIT COL1A2 COL3A1 COL4A1 COL6A3 CRIPTO CXCL10 FOXH1 GLI2 HDAC3 HLA-DRB1 IFNG IGF2 IGFBP7 KDSR KRT7 LFNG LUM MBD4 PHLPP1 RAPGEF2 RUNX1 SH2D3C SMAD3 SORCS1 SPARC SPRY4 TM4SF1 TPRKB UBD VIM WSB1
